Paper: PMC8272337
Gene lists read by software from the paper's tables and supplementary files (Rummagene). Names were converted to human gene symbols, whatever the organism studied; row order is not kept.

Column: 41065_2021_Article_190.nxml--Symbols; 41065_2021_Article_190.nxml--Target_genes_symbols
Caption: involved in the KEGG pathway, including CALM1, AP2M1, NDUFV1, ENO1, PFKM, ATP5B, ATP5C1, GPI, ME**3**  Nine common differentially expressed miRNAs (CDEmiRNAs), which were predicted to regulate 10 target genes in the KEGG pathwayATP5BNDUFV1ATP5C1CALM1GPIME3PFKMENO1AP2M1CDK5R1
Genes (10): ATP5F1C, NDUFV1, AP2M1, ENO1, ATP5F1B, CALM1, PFKM, GPI, CDK5R1, ME3

Column: 41065_2021_190_MOESM3_ESM.xlsx-DEGs_of_HIP-DEGs_of_HIP
Caption: A total of **2**  Additional file 3: Supplementary Data 2. List of 1189 DEGs in the HIP samples
Genes (980): KIFAP3, ADAM9, ZNF713, LINGO1, SEMA4C, CHMP4B, SAMD11, DPP9, KPTN, PHF6, ANKRD36, PRPF38B, NRG2, DIS3L, KL, TTLL1, LMLN, ALYREF, PPARG, CDK13, LSM7, PLK2, ELFN2, UQCRC1, CHAF1A, FLRT1, WAS, ABT1, BCCIP, PPM1G, SOWAHA, NR3C1, BCL11A, CRAMP1, CACNG2, SLIRP, MRPL15, TVP23C, C1orf115, UBC, IMPDH2, MILR1, ZFP36L1, FUT8, DKK4, MAP2K1, SETBP1, NEUROD1, RANBP1, HCRTR2, DAD1, LOC389831, TNRC6C, DCTN2, SH3GL3, PRR11, SPOCK1, PCDHB16, GAREM1, CRY2, TOMM34, GASK1B, LMBRD1, MET, DLGAP4, GNB2, SEC62, PFKFB3, NCALD, QSOX2, TNPO1, PGF, KRTAP4-4, SLC22A25, RFX1, HPS5, RAB11FIP3, GUCA2A, IL11, NDUFA1, TAF3, CBX4, ATRAID, DRC9, PYCR3, UQCR10, DNTTIP1, MANBAL, AKIRIN2, BCL9L, COPS3, YWHAH, SYMPK, TM2D2, CARM1, CEP97, PSMA1, HDGF, DPP3, FBP2, GMPR2, CNTRL, METTL18, RDH5, CD300C, U2AF1, DDX25, SH3PXD2B, HRK, C11orf87, ZNF76, ZNF883, ZDHHC23, EMC3, LETMD1, BRD9, NYAP1, MINK1, EHMT1, KCNA10, NASP, TLE4, ARMCX2, FBXW12, SLC25A5, MTURN, KLHL34, ZNF160, LRRC49, ACP4, ZBTB7A, ACOT13, USP39, SNU13, CASKIN1, CHERP, CMTM8, OIP5, VSTM1, HIC2, HS6ST2, JUND, SAP18, SLC35G2, KLF9, PIERCE1, DCUN1D2, RPLP2, GPR155, ZBP1, TRIM55, SOD1, IMMT, NTM, BBOX1, ZNHIT6, MACROH2A2, DDIAS, PIDD1, ANK2, EIF3G, COG3, PXDC1, GABRB2, CD99L2, ATIC, COPG1, KLC4, CREBBP, KIF1A, THOP1, ELAVL3, CELF3, HSP90AB1, DNM3, GPI, PSMG1, SPRED2, MTFR1L, DRC11, MZT2B, ATP6AP1, FMO3, GRIPAP1, PSMD6, AMFR, RHO, PRKCZ, SECISBP2L, NAPA, ERCC3, ZNF449, CRLF3, CCR6, HOXB2, FGF10, CYP1B1, DAAM1, SLC25A15, PTPN3, SLC16A6, CCAR2, IRF2BP1, CDC42SE2, HSP90B1, NSL1, BTN3A3, SFT2D2, KCNK6, COPS5, ZBTB41, GNG3, RMND1, ZBED6, MSL2, SLC27A4, ILF2, CYP46A1, GRIN2B, KDM5A, ECI2, NRBP1, GPSM1, PLAGL1, PPIG, MPV17, NRGN, FAM43A, TMEM52, TUBB4B, SP4, ZNF649, JOSD1, NELFCD, FBXL17, XRCC2, CHGB, DEPDC5, UBFD1, CD9, RHOT1, OXA1L, EIF2B3, NUDT18, PCNX3, TMEM238, PAK1IP1, KLHL31, SNX30, HSF1, COL27A1, ZFC3H1, GGA3, CUL3, GRPR, BCOR, ZNF462, PLEKHA5, EPC1, MAP4K2, NIF3L1, ADAM33, ZNF319, RNF157, SNRPD1, ZNF503, FOXO6, L1CAM, PPFIA4, EPB42, ZNF800, MRPL27, MRTO4, PHB2, CEP295, MNT, VASN, CCNDBP1, HHLA2, ARHGAP18, RBM10, RNF125, PSMB6, DUSP6, FABP3, SERPINB6, ZNF566, ME3, SMURF2, CRIM1, SMS, VPS39, TRAPPC12, CEP104, RPL8, PSMD13, PYGB, PHLPP2, OSTF1, ANKMY2, TM7SF2, MINDY1, PPP1R14C, OSGEP, GOLGA2, SNRPN, ID2, ITPR1, MRPL24, HDDC2, RUVBL1, PGBD1, HS3ST1, SCO1, GLUD1, EEF1A1, PRB1, LDB1, CDH15, TMEM25, SYAP1, ZNF780A, ESF1, C11orf96, NIPAL4, TUBA1B, CDC123, IRF2BP2, CCT4, KDM1A, ACKR1, TMEM92, PSMB3, SRGAP1, ZNF7, PSMB5, UBALD1, FAM120A, C14orf119, CALM1, TMEM203, LZTS3, SNRNP48, TUB, OR51I2, ZNF516, VPS28, CD8A, P2RX3, ARF5, LYSMD3, UNC13C, SREK1IP1, ADARB1, ZDHHC4, DHRS7B, PSMC5, HOOK2, ARPC1A, TRIM14, ASIC2, PWWP3B, WDR70, MACF1, MRPS23, KANSL1, DPH7, DEAF1, SDHB, SEC13, MIGA1, C17orf67, CFAP57, DDX11, TMEM135, CSNK2B, MTHFR, TOP1, KTN1, ZNF213, TTC19, LY6K, NOVA1, CUL1, OGDHL, GLOD4, TSTD2, ZNF266, POM121C, AJAP1, ATP6V0D1, SHKBP1, SEMA6A, HAPLN3, P4HTM, UBN1, NFIC, DIRAS2, PSD3, SERPINH1, MCM3, CXCL1, GH1, UBAC1, TMEM232, TUBB3, GATAD2B, NANOG, INTS14, KCNG1, CWC27, ASCC2, RTRAF, VDAC1, UBXN7, USP10, RTN3, ATP9B, LRRFIP1, PHF1, GABRD, RPL3, SPATA2L, ALDOC, ENO1, CPEB4, EDEM2, RARS1, ANKRD36B, NDUFV1, TARBP1, RSF1, NCKAP5L, CHORDC1, SLC22A3, KLC1, ANKDD1A, XRCC6, DCK, CCDC141, SNAPC1, CSRNP3, GLO1, KCTD16, AMER2, NLRC5, ROMO1, PARP1, NUMBL, CDC42BPA, ZKSCAN2, ZDBF2, GAS2L1, NME1, MMADHC, NUDT19, PHB1, CAPRIN2, CCT7, ETV2, DCHS1, LPP, NDUFA13, CBLN3, MANSC1, PSMB7, DDX59, BRAT1, EXOC6B, FAM162A, CNOT12, DOK1, SYT6, PRDX1, DUSP12, DUSP5, SNX14, POLD2, THYN1, PMP2, RNPC3, AMPH, AMZ2, DND1, U2AF2, SIRPA, ZNF596, DNAJC1, CDK7, PFN1, KERA, RNF25, FRMD1, STOML2, PTPN13, SYCE1, AQP3, DDO, CRMP1, PCSK5, DMAP1, HMGB3, EPHB6, TALDO1, S100B, SDF2L1, IDH3A, NHLH2, PLA2G7, LSM3, SANBR, MICU1, LAMA1, ORC3, RFWD3, PFDN5, IFI6, ATP1A1, ABHD17B, ITFG2, BEX4, RNPEP, TRMT5, CEP85L, SAFB2, EYA2, DCTPP1, GPS1, INTS12, MDH2, KCNK1, ASH1L, RAI1, TMEM200C, RFXANK, KANSL3, TOB1, CCDC117, ARHGEF25, RHD, MVD, NDUFS3, GRIN3B, ITLN1, SMC3, PITHD1, PPP2R1A, PYCR1, NRBF2, HSD17B7, KHSRP, TNFRSF14, ZNF195, NECAP1, ABCC10, ADAM7, ATP6V1H, NUP155, ZCWPW1, PSMC3, CASD1, SELENOS, SH3RF1, CHIC2, NUDT2, ZNF623, UBE2M, ZNF225, ATP5F1B, MTSS2, PBX1, EIF3C, PLEKHO1, HLX, KDR, PCYOX1L, PSMD3, TXLNA, MRPL33, GCNT7, SLC29A3, SEMA5B, ZNF770, ZFP92, ARMH4, SYN3, TENM3, PIM2, TSPAN3, P2RX4, C15orf61, CMBL, ILKAP, CCDC112, SRRM2, PDCL, EGFL6, ROBO3, ZC3H7B, GLIS3, MN1, DNMT3L, KRTAP8-1, RRS1, GRIP1, ASPG, ALX1, BLVRB, RHOB, SF3B5, UBXN2A, AP2M1, SLITRK2, PPP1R14A, TUBA1C, EIF3H, CCDC3, CRYBA2, NR2F1, SYNGR3, CCDC152, SLC26A6, GPR37, PLEKHA7, TCF4, CEBPD, PTGES3, WDR82, PLEKHA1, SDR16C5, SRGAP2, RABAC1, ANKRD13D, UNC5A, RASEF, TRIM23, LDB3, DUSP2, PGBD4, PHYKPL, ENO2, RFLNB, KAT6B, ZNF628, ACTB, TUBB, RAB3D, C1orf216, ODF2, CCND2, DVL2, STX18, EXOC2, TM9SF1, DHCR24, ZNF785, ATP8B1, OR5I1, IP6K2, CHP1, KMT2E, H3C8, NUDT21, FERMT3, PABPC3, ATG12, INTS3, SELENOI, EOLA2, MRPL37, CRCP, RHPN2, XRN2, CREB3L1, ANKRD33B, WASHC3, BORCS5, NFKBIA, PPIB, ATP6V1E1, OSBP2, TDRD9, TEX35, VDAC2, NDRG4, ZNF593, PSMD4, RGS7BP, RECQL, IDO1, ACTL8, ARK2C, CBX5, CZIB, ANP32B, TNFAIP6, WDTC1, KDM6B, EXD1, NAT10, ZNF611, KICS2, CHMP2A, CARMIL1, NOVA2, NSMCE1, GHITM, KBTBD11, PPFIBP1, VPS50, MISFA, MPHOSPH8, AP3M2, SULF2, APLP2, NRXN2, RAB3GAP1, CA4, MTX2, NOMO3, MATR3, PNPLA3, ELMO1, CEP126, CD300LB, CPLX2, QNG1, NPDC1, AGAP9, PFDN2, FAM50A, LAMTOR4, SETD1B, KLF15, RPN1, FIBP, MAFF, MED13L, LARGE1, STX8, ZNF836, RPLP0, CHCHD1, ARHGEF1, ADAMTS20, KASH5, AGAP4, MRPL23, RPL6, ADAMTS4, EOLA1, CLPP, BOLA1, FABP5, ZNF354B, HMGN2, TRPA1, DRICH1, FOXP1, ATP6V1B2, ZNF749, RABGGTB, FIS1, YKT6, NUCKS1, NODAL, TLR9, KLHL24, WDR46, GLIS1, POLK, PCBP1, BRINP1, EFHC2, ZCCHC9, ABCB6, COL4A2, CEP85, DBT, SLC39A10, ZNF510, PAF1, PITRM1, SYN2, TIMMDC1, NIT2, TNPO2, RPA2, RNF175, L3MBTL3, ZNF140, GLS2, ADAMTSL5, HCN1, PPIA, NACA, MYLIP, PDCD6, DDX27, POU5F1B, CLDN15, TKT, CSMD2, TBL1X, ANKRD12, PFKM, SF3B4, LENG8, SCN2B, ZP4, LAP3, LMAN2, CUX1, MEF2C, IL1RAPL1, CCDC85C, ACO2, NVL, MIF, PTPRJ, FKRP, C4BPA, NDUFV2, MKKS, SHANK3, NFU1, SH3BGR, DOK6, DAPK1, SRGAP2C, SEC61A1, ELP4, ATP8B4, USP4, SULT4A1, SPRR4, FAM110A, ITM2C, NSF, EIF2B1, AKAP13, NSUN6, GLRX, ZNF415, NDUFAB1, UFC1, RBX1, KLHL21, LCOR, PPP1CA, CEACAM5, GOT1, CDC37, AAGAB, MEIS2, PRR3, UCHL1, HAUS2, RLIM, TESK1, PSMD1, FREY1, CDK5R1, BRCA1, ANXA6, MEF2D, RAD51C, PSORS1C2, PPARD, CHCHD6, ATP5F1C, PEX5L, ASNS, INA, ASB16, RIDA, NTSR2, HAGH, SPMIP5, BCL6, MADD, SKI, SMIM10, ARL1, SNX31, PMPCA, ARCN1, PODNL1, MIER2, PARK7, PGM5, DAPL1, EAPP, ZNF573, NAA20, ASPDH, SUPV3L1, SNX17, PSENEN, ATP5F1A, PRKAG1, CCT2, KLK3, CNOT10, SLC35E1, ATG16L1, SHOC2, LGI1, DEGS1, NAV2, SLC25A4, MAFK, IKZF3, WDR7, IK, CCDC47, ERF, KDM4B, CNN3, NOL8, CALY, TNNT1, MAP2K4, MCTP1, RBPMS2, RPL29, NDUFA10, ZNF721, TRO, LUC7L3, RBP1, CHKA, SLC35F3, SERPINE2, SLC13A4, GOLGA7B, DVL1, UPRT, KRR1, DYNC1H1, RB1, RTN4IP1, ANKS1B, S100A11, DAND5, MAP3K9, PMM2, ICA1, DYRK4, ANO8, TRAPPC6B, EIF3D, GPR32, ZNF584, NLN, SLC3A2, TTC28, SRP54, DOCK10, CMIP, EP300, TFEB, ZBED1, NOAZFP, MYL12B, MICAL2, SCRIB, FAM161B, BBX, RGN, ZNF777, GATA1, ZIK1, APP, MAPKBP1, STT3A, AQP8, AMOTL2, BACE2, PRELID3A

Column: 41065_2021_190_MOESM2_ESM.xlsx-DEGs_of_EC-DEGs_of_EC
Caption: A total of 2**1**  Additional file 2: Supplementary Data 1. List of 2146 DEGs in the EC samples
Genes (1776): CSTB, MRPL41, NOL12, CREB3L3, PXN, BPHL, MLIP, CDK2AP1, KCNF1, IL37, CUEDC2, BMPR1B, ECH1, BRF1, MFSD12, LIN28A, NTMT1, PHACTR4, DMAP1, CA11, CP, GJD2, LRRC41, PPFIA1, PM20D2, IGFBP3, ANGPTL4, OSR2, EXOSC10, RMP64, KAT2B, NTN3, RAPGEFL1, TAMALIN, CYYR1, NEFL, CUTA, MT1G, POLR2J, ESRP1, KCTD12, GJA1, IL2RG, ANKRD34A, IL6, CPNE6, BEX5, KLF4, RASGRP4, JUND, F13A1, FOXO6, OR10D3, ATOH8, ERBIN, LRRC1, FXYD7, FAM47B, AMER2, AP3M2, CTDSP2, ANKRD30A, MGRN1, PNKP, REV3L, IMPDH2, ENDOG, LRRC14, HTR1D, KANK1, PLA2G4A, LGALS9, IRAG2, KRT82, CTNNA3, IFI6, EVI5L, CCDC92, PYCR3, DLK2, LYPLA1, HDLBP, ITGB8, NFKBIZ, KCTD2, PRKX, MTFP1, NDNF, NUDT2, GABRA1, FSTL4, MRPL54, KCNK12, PORCN, MTCL1, ANKRD16, LHX3, CD151, MON1A, KCNA5, CDC37, CES3, DSCAML1, FAT1, GFER, RAB3GAP1, MRPS11, CTXN1, MOBP, MCOLN1, MAPRE2, ACIN1, BANF1, EFNA1, DNAJC4, DNMT3B, AMPH, DIPK1B, FGD4, CTBP2, ACSL1, OR51B4, FMO2, POC1A, ADIRF, CITED2, LY6E, LOC389831, NAA25, CDKN2D, LRP4, PGLS, BTBD2, F2RL1, INHA, PPP1R3C, PALS1, IKZF2, ORC5, PPP1R15B, R3HCC1, POMT1, ACTR1A, ANKRD36, LPAR4, NPNT, LURAP1, CCDC91, FCGR3B, MSX2, C8G, ADSL, PRCC, KIF1C, KLF2, CPT1C, RARRES1, ILDR2, CRYAB, PPM1E, POLR2I, MINK1, PARP14, PRIMA1, PLPP7, IRAK3, ILKAP, DNASE1L2, APCS, DACH2, GAMT, ASCC2, CNP, SPINDOC, MAML1, LRRTM2, ASB16, HGS, IP6K3, DNAAF1, LMAN1, CXCL6, NLRP3, EFCAB12, DUX1, CLBA1, RICTOR, FIG4, KRT2, HEATR9, NECAB2, ATCAY, ITGB5, PEX11G, ATP6V0B, IL33R, IST1, MAP4, PPEF1, BAD, FAM209B, ERP27, CTDP1, GABRA3, ADRB3, FBXL15, PUSL1, PDCD6, CYP2B6, PTPRR, PGK1, HERC6, ARC, MAL, FLT1, CPA3, PLEKHG5, HHIP, C2orf81, LRRC32, NKAIN3, PTTG1IP, MAP7D1, ATP5F1C, BCL11B, LMF1, FADS2, CDKL1, HP, ACOT7, NME7, VPS35L, GPER1, ADAM10, NADK2, GPRC6A, AGK, LARGE1, LRIG1, CRYBA2, NDUFV3, FXYD6, PPM1J, PTAR1, INPPL1, KDM1A, DGKA, CCNG1, NT5C3B, GNB5, POLR2L, CDK7, FHIP1A, GNB1L, LRPAP1, FBXO30, KCNQ1, PREX2, LUC7L3, GSN, ADCY9, GOLGA8N, AKT1, COPG2, CHID1, DUSP10, CAMK1, ARF3, LCN12, CHD1, RAB31, PSD2, NOSIP, CORO1A, PLXNA1, ISX, NDUFA7, GASK1B, CGREF1, KIAA0408, NAA38, GBP2, MIF4GD, COL1A2, RAB7A, ATOX1, ATG9B, CCDC127, BPIFA2, AQP11, KCNIP4, GABRD, BRMS1, HAAO, G6PC2, GDF10, FAM229A, NRARP, NEK7, GTF2H4, DENND2D, DDR2, MAP2, BDH1, ICAM5, P4HTM, HSF4, PSENEN, CCDC83, ATP5MC1, ACTL6B, ARPC4, SHTN1, CIAO3, CALM1, IGFBPL1, GAN, FKBP1B, PLEKHF1, NLGN3, CZIB, POLB, CACNG2, FAM107A, ELAC2, COX6A2, CGN, CPLX2, PCNX2, PABIR2, PRDM16, ZSWIM9, DPP3, GRB14, MT1H, MS4A6A, COPE, BOD1L1, B4GALT7, RABGGTA, MID1IP1, GPR146, LBR, DPM3, BCL6, RHBDL1, CSRP3, KPNA1, PEX19, PEX12, MAD1L1, LAMB1, EMC10, LDLRAD3, LIN7C, RGR, LPAR1, ARF1, MRPS2, RAB40C, OSBPL11, DDN, CEP76, LST1, GEMIN4, MT1X, RASGEF1C, CSTL1, MAP4K2, PATE1, OR8D2, CXCR4, NWD2, GABPB2, KCNG1, CRY1, BHLHE41, G6PC3, MIEN1, KIAA1755, NOBOX, BCL2A1, PCYOX1, FES, NAPA, GPAM, PRAM1, KRTAP4-2, ELF1, CYB561D2, HMGB1, IGF1R, CYP27A1, FIGN, CHD4, DAGLA, BTNL8, ARHGDIA, OR4D2, ATP5F1D, CCDC124, LASP1, LRRC52, NOP14, NPR2, BMP15, CCDC159, CEACAM21, POMC, MEIS3, MAP1S, TMT1B, CYP11B1, FKBP2, NELL1, PON2, CYC1, RAMP3, OPTN, AFF1, EZR, PLPP3, EIF4EBP1, CYP4X1, AVEN, LDHD, FUT3, CCT7, POLR2E, PLEKHG7, BCAS1, NEU2, BCKDHA, PPL, MRPS12, SACK1G, NSUN2, FCGBP, FAHD1, OR1F1, FADS3, ANO6, COMTD1, OAZ3, RAB43, GPR3, DBI, CSHL1, SPATA46, ASMTL, PRSS2, DRG2, KLF8, KMT2E, ADIPOR2, BCAS3, EPS8L2, DEGS1, ATP1A2, ADAMTS1, ARL5C, PREX1, CNTN3, NR0B2, H1-10, IL1RAPL2, CCDC9B, PPP3R1, CYSRT1, MRPL37, PREP, CEP104, DEFB125, MAML2, IL4R, ASPSCR1, CLPB, ECSIT, FBXO17, CCDC167, RGS11, MIB2, HNRNPU, MRM1, ITPKB, DBNDD1, GCNT3, ANGPT1, NAT9, C1orf216, LIN28B, KMT2C, CITED4, NFKBIA, PTPRN, EIF3G, NBPF1, ANKRD27, ENPP2, CXCL10, PPP1R7, P2RY14, RUSF1, CHCHD6, DDX41, PIN1, BRD3OS, CIMIP5, ITGAV, GOLT1A, IL6R, CLVS1, FGF8, CLK1, IL36R, GOLM1, MED16, CST3, GABRG1, TASL, DLGAP3, OSM, KRT77, EPHX1, OXNAD1, NANOG, PAM, YJU2, MAN2B1, HDGFL1, NFIL3, ATP13A1, PLP1, KRT80, LYZ, MYG1, LCAT, PPP1R11, MISP, OPN3, RHBG, FERMT2, BCKDK, CHIC2, METAP1, IRF2BPL, CALN1, DNAJC11, HAUS3, AAGAB, PLRG1, ELK1, MEIG1, PI4KA, HSD17B3, ISL2, ADAMTS8, LAMP5, GNG13, REEP6, PIP5K1C, LDOC1, LMTK2, PRMT7, PLSCR1, COL4A5, FAM185A, BFSP1, KLK14, RAD51C, BAX, NHLH2, GPRC5B, CITED1, LSM7, ANLN, PRR30, A4GNT, LYPD1, DRD4, DNAH9, FLYWCH1, FAM89B, ATF3, PYGB, DNAJC1, PXDC1, MKRN3, NPRL3, NRROS, NXNL1, IL12A, DNAJB6, KIF17, PLPPR3, KIR3DS1, SHLD1, SPACA9, GATM, NUFIP2, DDB2, PANK4, AHNAK, NKX6-2, OTUD7B, HMGN5, ERMN, EFCAB14, CFI, ASB14, GRIN1, CAVIN3, LHFPL2, IRF2BP2, KIF12, FBXO16, CRTC1, MPZL2, ACSF3, ALAS1, MEN1, CLDN11, PROC, BMP10, QTRT1, UTP4, LRRC75A, MZF1, DCTN3, A2M, MINDY3, HSPB1, FAM107B, IRF1, CORO7, F9, DUS3L, PNMA1, ISG15, MRPS18A, BDKRB1, BRINP2, GLUL, RGS7BP, FGF1, C1QTNF2, CLPP, CES4A, CCDC85B, MED13L, DMTN, DHDH, LYPD6B, CPOX, PKM, DNLZ, ANGPTL8, CARD6, LRRC55, DMAC2, HACD1, FLAD1, QKI, ADGRL4, MYOM1, MIF, KCNE4, DCPS, DNAJC8, CALHM2, CACNA2D2, PFKM, PPIB, COQ4, MAST1, PDIK1L, CFAP68, RAB3A, LRATD2, CERCAM, NIBAN1, B9D2, COX16, PSG4, LPL, FAM241B, MIDN, ADAMTS18, L1CAM, FN1, FBXW5, ADM5, NPW, LMOD1, MCAT, LRP2, GNAS, NEU4, HS3ST4, CD163, NR4A3, HDHD3, NBR1, GFRA2, MKRN1, PYGM, MCAM, PWWP2B, DDX51, PDGFRB, OR1J2, NCF1, TIMM29, IL13RA1, NACC2, DCAF6, EPS8, LRRC69, KCNA4, BYSL, NAV2, CYP2C8, ALKBH7, LIN37, PPFIBP1, NEDD1, KIF1A, FRAT2, LRFN4, PTAFR, INTS11, ABHD17A, PCYT2, MFHAS1, GPAT2, PTHLH, CACNB1, LTC4S, BRSK2, CORO2B, PMPCA, KIF24, PIGH, PRCP, ADISSP, FEM1C, PCYT1B, CMTM4, PIERCE1, OTUD7A, DPF2, EXTL1, ACKR3, DHRS11, NFE2L2, NCAPH, EEF1A2, CYP1B1, DTNA, CABP1, CC2D1A, KRT74, PHACTR3, CTIF, CLEC2L, IL20, CDC34, CYBRD1, RBP4, HDHD2, DNAJC6, EMP1, HYLS1, CALY, PTP4A2, HCN2, ARHGEF10L, PTK6, MITF, PLD3, MFAP2, LYSMD4, EFTUD2, APLNR, RAB33A, NFKB1, PACS1, GOSR1, RDH12, PARP15, NRCAM, KHK, FXYD1, GGT6, TMEM121B, HIKESHI, MRPL12, DRAM1, ATPAF1, EXOC3, COL4A2, KIF5B, ATP2B4, CUL9, ENO1, PPCS, CCDC80, C21orf91, RFWD3, ATOH7, DEPDC7, NOC4L, HSPBP1, RBBP8, OR1I1, ALOX12B, CERS2, MEX3C, ALKAL2, ATP8B1, ATP6V0C, CFD, EGFL7, LRRC8D, CDK5R1, KCNN2, HS3ST5, DTX3L, ID3, PHPT1, PCSK5, ATG101, KLC4, CTCF, MRPL9, CDC123, GPS1, INS, PLP2, HSD17B7, BTG4, FOXN3, CPNE3, FAM174B, BAHD1, CAPNS1, BLACAT1, CACNB3, PLIN1, MT-ND6, TSLIG3B, DYDC2, CDC25C, DEPDC1B, BLID, IER2, DACT3, ADAMTS13, ABCA1, MAL2, NCLN, CABP4, ACTR3C, LHX2, F12, DXO, ATP5F1B, POM121L12, MCHR1, RAP1GDS1, GNAI2, OR52D1, PCSK2, MAN1B1, AICDA, IFNA17, FIBIN, MATCAP1, GPI, GOLGA6A, CEP97, TMT1A, PCDHGA4, PLSCR4, MRPL55, RFX4, GOLPH3, ERH, ITPKA, MIER1, CDK10, OR51I2, MT1E, NSUN5, MSANTD1, LGALS3, POMK, MTFMT, OXLD1, CA2, AMOTL2, ARHGEF10, CTSD, DCXR, EXO5, HIP1R, IKZF5, DHX58, BPIFA3, HDHD5, RBMXL1, MBP, FUT2, ELOVL7, CALHM6, CNOT10, MDFI, MROH7, KDM2A, ABHD8, MPPE1, FOXN2, ARHGEF26, CORO1B, HEXIM2, ADGRD2, C8orf33, GRAMD2B, DNTTIP1, CNN1, FAM43A, CRELD1, FAM53C, MT1F, GRINA, ORAI3, ATP6V1G2, FOXD1, GLIS3, LGALS8, AP3B2, ARHGAP32, GIMAP7, NMRAL1, C1orf54, NPTXR, MAP1LC3C, BAIAP3, LAGE3, NASP, HSPB7, ALKBH4, PRDX2, ADAMTSL2, F3, PAEP, CNTNAP4, MKX, HAPLN2, P2RX5, DCBLD1, LYZL4, ITM2A, FERMT3, MPHOSPH6, MEA1, CWH43, MSRB1, FMOD, DPP6, CA10, PDLIM1, MCM5, IFI16, PRR11, ADM, VXN, AQP4, EPHB6, NQO2, KPNB1, PIM1, ADGRB2, INA, OSMR, ARRDC4, GSS, FYCO1, DOLK, ADCK5, PAPSS1, LRRC4, AKAP13, DPYSL3, CAMK1G, CMTM1, OBSL1, MYD88, GPM6B, OGFRL1, FKBP8, ABCB1, AMER1, MCL1, AMER3, ELANE, DAGLB, FSTL3, GJC1, GET3, ALDOC, GEM, COL9A1, DGAT1, MLLT11, HSD3B7, APRT, OR51B5, GPR22, PRND, POLR3D, PIRT, POU3F2, LAMA5, BTN3A3, CNNM1, EXOSC1, ADGRL1, COPS4, LOC728743, RELL1, EVPLL, RAB13, MYH6, C14orf119, AMPD2, PALD1, FAAH, DHX57, IL17RD, C11orf97, MYO10, PSMB7, CLEC2B, RBFOX3, RHOBTB3, PFKFB3, MPND, IGSF21, KCNH1, RIPOR3, HIPK2, BAG3, PARP9, DIRAS1, DST, REEP3, GPD2, FRMPD1, CEP85L, KCNH3, EEFSEC, QPRT, DOC2A, PDK4, MX2, PHF6, ATP6V1E1, CD109, GXYLT1, OR10H3, GAPDH, OLFM3, RAB3IL1, GCNA, ACBD5, RASSF2, CLIC4, C1QTNF4, GDAP1L1, GOLGA7, FAM163A, MGARP, IRAK4, KLHL7, DORIP1, ERG, LYG1, PATE2, NNAT, DPYSL4, FRMD4B, HAS1, GDI1, ALKBH6, MROH6, PIERCE2, LTBP4, P2RY2, MKNK2, ALDH3A1, NKIRAS1, GRM6, DMPK, PALLD, CETN2, BSG, INKA1, RTL5, ENTPD6, NYAP2, DIP2B, HIPK3, DPH3, ACACB, BOLA3, ARHGAP4, CNFN, LGI1, HSPA2, KLHL17, NEK3, FRYL, FNBP1, NAGK, NPAS3, IL7, MRTFA, FBXO24, DNM1, DMRTC2, NSUN6, NBL1, NAPRT, EGR4, AKAP14, SAXO6, ACACA, KLRG1, PECAM1, HAO1, FCRLB, FGF2, HPCA, GARIN5B, GPX4, PARP4, CHD5, CCDC78, ERRFI1, PAN3, CIMAP1C, KDM5A, RANBP10, MANEAL, MROH1, NDUFV1, PRXL2B, DHRS7B, FBXL22, MYBPC1, GLI4, PPP1CA, MT2A, REEP2, PIM3, AP4M1, CALB1, LCE1E, LATS2, PPME1, POLR3GL, GPX3, GRAMD1C, BRAP, BLVRB, FOXP4, RASD2, POU3F3, LDHA, APOM, GABRG2, MXRA8, PODN, PTPRZ1, DCAF15, OR52A1, MYOF, MXI1, HEATR4, HYCC1, KRAS, CACFD1, RBM4B, DNAJC3, CA14, IGLON5, CBFB, NECAB1, EPAS1, CMTM8, NGB, CLYBL, MTURN, CLEC4G, TAFA1, CHST6, EMX2, NSG2, PTGES2, COG1, ASGR1, PRRG4, CHORDC1, POLR3A, LY6H, MAST3, PCSK1N, PIGS, CTNNBL1, CTSA, DDIT4L, EPHA5, ANKRD9, KSR1, POGLUT3, RHOD, BICRAL, PODXL2, MAMDC4, ITPRIPL1, NISCH, CSTF1, GFRA4, PHLPP1, NOXO1, NPPB, CD44, AHCYL1, MTUS1, MAPRE3, MDM4, GABRA4, MTG1, RBM28, HK2, MCM3, AP2M1, GPR88, B3GNT5, MRPS28, EEF2KMT, P2RX7, PLEKHH1, PAQR6, PROP1, CREBRF, ITPR2, NACA, FAIM2, NPB, KATNB1, ENOSF1, NPRL2, MORF4L1, MSN, KCNJ2, KCTD4, CHST14, DCTPP1, OPLAH, PLXNB1, CEBPB, PRR3, ERI3, DYNLRB1, OR10H1, AP4S1, FBL, HTR1F, CCN1, GPAA1, NR2C2AP, PCDHB3, MYRF, INAFM1, C19orf47, CACNG3, NADSYN1, ATAD2B, IDH3B, TEDC2, CFAP263, PCDHB14, NCOA6, PAG1, DHPS, MAPK3, ABCC8, LRRN4CL, BAG6, BTK, PSMD8, ACD, IGDCC4, TMEM266, KYAT3, PMP2, ELAVL2, ARRDC2, PLEKHO2, MN1, MEGF10, RHOT2, OPALIN, B4GALNT1, ANXA5, IPO8, INPP5J, ADGRB1, CHRM1, PSMA5, PTMS, LMO3, ATXN1, CCKBR, HBQ1, GNA12, PTOV1, COLEC12, CCDC33, CASP14, ALDOA, CADM4, RFXANK, NR1H2, CISH, PAFAH1B3, PTCHD1, BHLHE22, PLEKHG4B, ANKRD13A, KLF15, ERICH3, NDUFB7, FGF12, LRRTM1, MS4A7, LGALS3BP, PSAT1, GPR39, ATP13A2, NPIPA1, NKX6-1, MT1M, PDE6D, CPM, PSG2, OR12D3, PEAR1, LDLRAP1, CCNT1, ADGRG3, ATP11C, IRAK1, PRR7, POM121C, BAZ1A, ITPRIPL2, CBLC, PNMA8B, PAIP2B, SLC75A1, EFNB3, NCOA2, MRTO4, DOCK10, ARRDC1, EPC1, LYRM9, GAS2, CREB5, FBXO32, CENPT, PCDHAC1, APOLD1, CEACAM5, CTPS1, MATK, PEX10, CCNO, NPAP1, HDDC3, MORC3, RTL9, M6PR, CDH19, CTSW, OLIG1, MOB3B, CCDC117, GAL3ST4, ATP6V0D1, GTF3C6, C1orf87, RHBDF1, FSD1, PCTP, ANKRD40, MAGT1, CD1E, DUS4L, ADRA2C, EMC9, ANP32B, CYP46A1, MVK, MON2, CCL17, ARMC1, CWC27, APOBEC1, KCNIP3, MAP2K5, GNB4, FSCN3, KRTAP5-2, NAP1L5, ANKDD1A, CKAP5, MCC, CFC1, C12orf43, EIF2B3, EHMT1, POR, LRRK1, DHX37, GRP, CSPG5, APOBEC4, ADD3, DSG1, DAAM2, NPM1, ATP9B, LIFR, CCK, LEF1, GPR20, RGS7, GTF2F1, PCDH18, AHNAK2, FMR1, LCE1B, FAM3A, NRSN2, FZD7, ACCS, BCHE, NPDC1, GOT2, MTHFD2, CDC42EP5, BBLN, CHAD, GAB2, KDELR1, PRM2, OBSCN, RHOQ, LRFN3, KRT3, B4GALT2, FNBP1L, RAP2A, ALX4, DIPK1A, BRINP1, CERS4, GLT1D1, CWF19L2, NINL, CSDC2, CAD, BPIFA1, KCNK7, CANT1, CLMN, EOGT, ALG3, TRIR, ASNS, CCDC152, FKRP, CHGB, GARIN5A, GNG8, HP1BP3, RARS2, MAP2K2, ALG12, DEAF1, IL17D, PARD3B, RGS6, ME3, BEND4, CMTM6, NUDT14, QTGAL, MAOB, LHFPL3, GPS2, AP1G2, GREM1, RIMS1, CD320, KIF13B, AHR, MAP4K4, IFT25, LRFN1, CHST7, FBXO44, PUS1, FAM181A, RIIAD1, CCL1, COMMD9, HEG1, ERBB4, PLPBP, CIMAP1D, CPNE8, PCDHB13, H2BC21, MRPS34, GNG3, COX15, ID4, NAA16, CDAN1, CPTP, FTHL17, SLC60A1, NOTCH2, MAPKAPK2, PDK2, CXCR5, KRTAP4-3, PINLYP, FGFR3, AGAP4, H2AZ2, FDXR, ANAPC2, PELP1, HES2, FKBP5, PODXL, PNPT1, GUF1, GCNT4, MSI2, LYPD5, CRACDL, FABP3, PC, GNB2, MAGEA8, NDUFS6, ARL9, PGP, PABPN1, HCFC1R1, KLHDC8A, CARD19, CEL, POLQ, ESYT1, DUSP2, ABCG5, DOCK4, BAZ2B, RHOU, PRIMPOL, NTSR2, CCDC24, EIF1AY, CPLX1, KHDC4, KDM4C, LXN, MACROD1, ATP6V1H, OMD, PPDPF, CHMP6, E2F6, IRAG1, DDX53, CEACAM19, C2orf80, PTMA, MPG, DDX21, RASSF4, MAEL, PNRC2, EFHD1, LNX1, RHOBTB2, PBX4, H2AC25, ISL1, PSMD14, MRPS23, EXOSC4, IRS2, KIR2DL5A, LYPD8, CAND2, NDOR1, RB1, DPCD, ANTKMT, SDHAF4, GALNT15, CDC20, PIK3AP1, PIP4K2A, FAR2, POLL, PSMB10, LIME1, GLI1, MYL3, CHCHD10, FGD5, KIFAP3, GOLIM4, CMBL, EPS8L1, LPIN2, ANKRD39, MAN2A1, HOPX, DTNB, COL26A1, RASL10A, BBX, NUDT1, DDIT4, ACTRT3, CXCL16, HDAC7, ATRNL1, CSGALNACT1, GALNT6, CFAP119, COL24A1, PKNOX2, MACF1, MRPS15, MT1HL1, CDK5, NDUFB4, LAMTOR2, NDUFS7, FAM111A, ACAP3, GPR19, NDUFB5, CXCL2, RHCG, PAPSS2, MLST8, ODAM, MMP17, RTL8C, CDH17, MAP3K5, KIAA0930, FMNL2, SHFL, GGN, PAQR8, NAP1L1, FSTL1, ERCC4, DZIP1L, DIAPH1, DPT, PWWP2A, KLHL2, EDF1, GOT1, DNAJB4, CHAF1B, FSCB, OR5P2, CDK19, KCTD13, NTRK2, PCYOX1L, H2AC6, CSF2RB, LSMEM1, MAFF, AUP1, HOXC11, ANKRD30BL, DENND5A, FABP6, PLIN3, MPV17, NRGN, NDRG1, PSMC4, COG7, CHST8, PTDSS2, GLTP, ABCG4, PRSS36, G6PD, C1orf53, BNIP2, CCR10, GRIA4, ADAMTS19, AIF1L, LTBP1, GBP1, BRD1, HTR2A, MYL5, NSDHL, KRT15, IPO7, CLIP3, NAGPA, DRC10, KLHL31, NDRG2, MRPL4, BCL2L12, NT5M, PRPF38B, PSMB3, GLS2, KRTAP10-11, EIF1AX, NFIA, IDH3G, ANKIB1, DGKZ, PLCXD1, KRTAP17-1, GDF2, NECAB3, HBZ, DPPA5, CST9, PRDX4, METTL5, LVRN, KIF21B, ARL6, PRDX6, RBM20, DNAJA2, PRRG1, GFAP

Column: 41065_2021_190_MOESM10_ESM.xlsx-Target_genes_Down_CDEmiRNAs-Target_genes; 41065_2021_190_MOESM10_ESM.xlsx-Downregulated_target_genes-Downregulated_target_genes
Caption: we identified further, the target genes of the 55 CDEmiRNAs. In total, we found 5**9**  Additional file 10: Supplementary Data 9. 29 downregulated target genes of 25 upregulated CDEmiRNAs
Genes (29): CLPP, GNB2, CCT7, GPI, MRTO4, ATP5F1C, RFWD3, AAGAB, AP2M1, NDUFV1, KIFAP3, ASCC2, ME3, CDC123, C14orf119, NPDC1, CACNG2, CDC37, FKRP, BTN3A3, MAP4K2, IMPDH2, ATP5F1B, PRR3, CALM1, ENO1, PYGB, PFKM, EIF3G

Column: 41065_2021_190_MOESM5_ESM.xlsx-Downregulated_miRNAs-Target
Caption: explored the predicted miRNAs of CDEGs in EC and HIP using miRNet online tools [3**4**]  Additional file 5: Supplementary Data 4. 1047 predicted downregulated DEmiRNAs of 79 upregulated CDEGs
Genes (53): AGAP4, CHORDC1, PDCD6, PMP2, RB1, CMBL, NHLH2, ANKRD36, ANKDD1A, MN1, KMT2E, FOXO6, POM121C, CCDC152, MAFF, PFKFB3, PRPF38B, KLF15, PCSK5, MED13L, GLIS3, CEP104, JUND, ATP8B1, BBX, BCL6, NAV2, DNAJC1, CDK5R1, PXDC1, CEP97, KDM5A, CWC27, IRF2BP2, AMOTL2, PHF6, CEP85L, ANP32B, CMTM8, LUC7L3, FAM43A, ASB16, PPFIBP1, NANOG, CEACAM5, CYP1B1, EPC1, AMER2, HSD17B7, NFKBIA, RAB3GAP1, PRR11, GASK1B

Column: 41065_2021_190_MOESM4_ESM.xlsx-CDEGs-CDEGs
Caption: (CDEGs) in EC and HIP, we found 168 CDEGs in EC and HIP (Supplementary Data.**3**)  Additional file 4: Supplementary Data 3. List of 168 CDEGs in EC and HIP, including 79 upregulated CDEGs, and 89 downregulated CDEGs
Genes (142): BCL6, RFWD3, ATP6V0D1, GABRD, KDM5A, PSMB7, CHORDC1, MRPS23, MIF, NANOG, PSMB3, AMER2, ASB16, CEACAM5, EPHB6, FKRP, PDCD6, KDM1A, MAFF, AMOTL2, DPP3, CMTM8, CALM1, PRR11, LUC7L3, ANP32B, KLHL31, AMPH, CHCHD6, HSD17B7, RFXANK, AP2M1, ENO1, CNOT10, PRR3, PMP2, ATP6V1E1, IFI6, FAM43A, NAV2, KLF15, MRPL37, CALY, ASCC2, CCT7, C14orf119, PCSK5, CDC123, CACNG2, ASNS, DHRS7B, MAP4K2, CEP85L, RAD51C, PYCR3, IMPDH2, CEP97, PXDC1, BBX, INA, GOT1, KIFAP3, EPC1, PPP1CA, PPIB, DNTTIP1, DEAF1, FOXO6, CYP1B1, DNAJC1, CHGB, ANKDD1A, NPDC1, PYGB, FERMT3, PFKFB3, NDUFV1, GNG3, CCDC152, AAGAB, NTSR2, PPFIBP1, LSM7, GPS1, MRTO4, PRPF38B, GLIS3, ATP5F1B, CDC37, ATP8B1, CMBL, CWC27, NRGN, LGI1, NHLH2, ME3, PHF6, GASK1B, NUDT2, MPV17, PFKM, LOC389831, NAPA, ALDOC, CDK5R1, MN1, GLS2, PMPCA, FABP3, MED13L, C1orf216, IRF2BP2, AP3M2, GPI, POM121C, JUND, NFKBIA, RB1, CEP104, ATP6V1H, BTN3A3, EIF2B3, PIERCE1, DMAP1, NSUN6, AGAP4, CLPP, EIF3G, OR51I2, RAB3GAP1, CRYBA2, ANKRD36, KMT2E, ATP5F1C, LARGE1, GNB2, CDK7, BLVRB, PCYOX1L, PSENEN, CZIB, P4HTM

Column: 41065_2021_190_MOESM4_ESM.xlsx-Upregulated_CDEGs-Upregulated_CDEGs
Genes (57): LUC7L3, FAM43A, NHLH2, PFKFB3, EPC1, PHF6, CDK5R1, IRF2BP2, ANP32B, RAB3GAP1, PDCD6, CHORDC1, FOXO6, PCSK5, NAV2, MED13L, CEP104, CCDC152, CEP85L, GLIS3, POM121C, AMER2, GASK1B, PXDC1, DNAJC1, ASB16, MAFF, AGAP4, FERMT3, PPFIBP1, CEP97, OR51I2, CMBL, KLF15, BCL6, PRR11, BBX, LOC389831, PRPF38B, RB1, CYP1B1, NFKBIA, NSUN6, CMTM8, CWC27, AMOTL2, MN1, CEACAM5, ATP8B1, ANKRD36, KDM5A, KMT2E, ANKDD1A, NANOG, PMP2, HSD17B7, JUND

Column: 41065_2021_190_MOESM4_ESM.xlsx-Downregulated_CDEGs-Downregulated_CDEGs
Genes (85): IFI6, BLVRB, AP2M1, LARGE1, EIF2B3, PPP1CA, RAD51C, NUDT2, ATP6V0D1, ASNS, NRGN, PSENEN, RFWD3, CALM1, DNTTIP1, GNB2, CHCHD6, CACNG2, DHRS7B, BTN3A3, MRPS23, EPHB6, GOT1, CALY, C14orf119, PSMB7, CDC123, ALDOC, KLHL31, CCT7, MRTO4, GABRD, PRR3, PIERCE1, GNG3, ASCC2, DMAP1, DEAF1, CLPP, AAGAB, P4HTM, NTSR2, PSMB3, LGI1, MAP4K2, PCYOX1L, RFXANK, CDC37, CZIB, ENO1, C1orf216, ATP6V1H, ME3, MIF, PPIB, AMPH, ATP5F1B, CNOT10, FABP3, PMPCA, AP3M2, FKRP, CDK7, MPV17, GPI, INA, IMPDH2, ATP5F1C, CRYBA2, EIF3G, NDUFV1, ATP6V1E1, DPP3, LSM7, PFKM, CHGB, NAPA, GLS2, PYGB, KDM1A, NPDC1, KIFAP3, MRPL37, PYCR3, GPS1

Column: 41065_2021_190_MOESM6_ESM.xlsx-Upregulated_miRNAs-Target
Caption: , and 832 predicted DEmiRNAs of the 89 downregulated CDEGs (Fig. 4D, Supplementary Data. **5**)  Additional file 6: Supplementary Data 5. 832 predicted upregulated DEmiRNAs of 89 downregulated CDEGs
Genes (75): FKRP, CDC123, MIF, AMPH, INA, PMPCA, EIF2B3, ATP6V1H, CALM1, AP2M1, ATP6V1E1, NDUFV1, MRTO4, CLPP, PPP1CA, AP3M2, FABP3, IMPDH2, CRYBA2, DMAP1, MAP4K2, DHRS7B, NPDC1, LSM7, PSMB3, ENO1, PYGB, ME3, CNOT10, ATP5F1B, KLHL31, IFI6, RFWD3, AAGAB, C1orf216, NUDT2, DEAF1, PRR3, ASNS, GOT1, GNG3, PSENEN, RFXANK, GPI, CHCHD6, CHGB, DNTTIP1, ATP6V0D1, C14orf119, NRGN, PCYOX1L, GNB2, CACNG2, MRPL37, GPS1, KIFAP3, CDK7, MRPS23, PPIB, CDC37, PFKM, BLVRB, GLS2, MPV17, ASCC2, BTN3A3, KDM1A, DPP3, PSMB7, ALDOC, ATP5F1C, CZIB, RAD51C, EIF3G, CCT7

Column: 41065_2021_190_MOESM9_ESM.xlsx-Target_genes_Up_CDEmiRNAs-Target_genes; 41065_2021_190_MOESM9_ESM.xlsx-Upregulated_target_genes-Upregulated_target_genes
Caption: all CDEmiRNAs, including 30 upregulated target genes of the 30 downregulated CDEmiRNAs (Supplementary Data. **8**)  Additional file 9: Supplementary Data 8. 30 upregulated target genes of 30 downregulated CDEmiRNAs
Genes (30): KDM5A, ASB16, PCSK5, PPFIBP1, MN1, CHORDC1, CYP1B1, CWC27, NFKBIA, PFKFB3, CEP97, CEP104, DNAJC1, IRF2BP2, BCL6, LUC7L3, GASK1B, EPC1, ANKRD36, FAM43A, PHF6, ANKDD1A, MED13L, RB1, POM121C, CDK5R1, BBX, RAB3GAP1, PRPF38B, ANP32B
